Source: Rummagene, which extracts columns of genes from supplementary tables. Genes are given as human symbols even where the study used another organism, and not in the table's order.

Genes (9): PLK1 BMP2 CDC25B CDC20 USP13 IRAK2 PTPRE NEK2 DKK1
Column: 11060_2023_4341_MOESM1_ESM.docx-1-PDGFRA
Caption: Supplementary Material 1

Paper: PMC10322749
